Paper: PMC11575505
Source: Rummagene, which extracts columns of genes from supplementary tables. Genes are given as human symbols even where the study used another organism, and not in the table's order.

Column: SC-015-D4SC05459H-s001.pdf-31-DiscoveRx_Gene_Symbol
Genes (39): BTK, CAMK1D, CDK2, BUB1, BMPR1B, CAMK2D, CDK9, CAMK1, CHEK1, CDKL5, CHEK2, BRAF, CDK7, CDKL2, BLK, CAMKK1, CAMK2A, CAMK2G, CIT, CDK8, CDKL3, CDK3, CDK4, CDK13, BRSK1, BMPR1A, CDK11A, BRSK2, CASK, CDKL1, PTK6, CAMK1G, CAMK4, CAMKK2, BMPR2, CAMK2B, BMX, CDK11B, CDK5

Column: SC-015-D4SC05459H-s001.pdf-32-DiscoveRx_Gene_Symbol
Genes (32): DDR1, CSNK1E, CSNK2A2, CLK2, CSNK1A1, CSNK2A1, STK17A, CSK, MATK, DAPK1, CSNK1G1, STK17B, CSNK1G3, DDR2, DMPK, CSF1R, CLK4, DCLK2, CLK3, CSNK1G2, DCLK3, DYRK1A, EGFR, DYRK1B, CSNK1A1L, CSNK1D, DAPK3, CLK1, DCLK1, DAPK2, CDC42BPG, DYRK2

Column: SC-015-D4SC05459H-s001.pdf-33-DiscoveRx_Gene_Symbol
Genes (32): ERBB2, EPHA3, FGFR4, ERBB4, MAPK1, FER, FGR, MAPK15, FES, EPHB4, FGFR1, FGFR2, MAPK3, EPHA2, EPHB1, FGFR3, ERN1, MAPK7, EIF2AK1, EPHB2, EPHA1, PTK2, EPHB3, EPHA6, EPHB6, FLT1, EPHA5, FLT3, ERBB3, EPHA4, EPHA7, EPHA8

Column: SC-015-D4SC05459H-s001.pdf-34-DiscoveRx_Gene_Symbol
Genes (34): CILK1, IRAK4, INSRR, GRK3, HIPK2, GSK3B, FYN, HASPIN, KIT, GRK1, IRAK3, HIPK3, HIPK4, HUNK, HCK, CHUK, FRK, GAK, MAPK9, GRK4, MAPK10, GRK2, ITK, IKBKB, MAP4K1, GRK7, IRAK1, MAPK8, GSK3A, HIPK1, IKBKE, INSR, FLT4, IGF1R

Column: SC-015-D4SC05459H-s001.pdf-35-DiscoveRx_Gene_Symbol
Genes (37): MERTK, MAST1, MAP2K6, STK11, MAP3K2, MAP2K5, LRRK2, MARK4, MAP3K4, MAP4K5, MAP2K2, MAP3K3, LATS2, MAPKAPK5, MELK, MARK3, MAP4K3, MARK1, MAP2K3, MAP3K1, MAP3K13, MAP3K15, MAP4K2, MET, LIMK2, LIMK1, MAP2K1, MAP2K4, MARK2, MAP4K4, MAPKAPK2, LYN, LATS1, MAK, LCK, STK10, LTK

Column: SC-015-D4SC05459H-s001.pdf-36-DiscoveRx_Gene_Symbol
Genes (35): NLK, MYLK4, NEK10, MINK1, MTOR, NEK1, MUSK, MKNK1, MYO3A, MST1, CDC42BPB, NEK6, STK3, NEK2, STK38L, MYO3B, NEK5, NEK3, NIM1K, MAP3K11, CDC42BPA, MAP3K10, MYLK, STK26, NEK4, STK24, MYLK2, MKNK2, MAP2K7, OSR1, MST1R, NEK7, MAP3K9, NEK9, NEK11

Column: SC-015-D4SC05459H-s001.pdf-37-DiscoveRx_Gene_Symbol
Genes (31): PAK4, PDGFRA, PIK3CG, PIK3C2B, PIP4K2C, PIK3CB, PIM3, CDK14, PIP5K1A, CDK17, PIM2, PAK5, PIK3C2G, CDK15, PAK1, PIK3CD, CDK16, PAK6, PIKFYVE, PHKG2, PIP4K2B, PIK3CA, PDPK1, PIP5K1C, PHKG1, PIM1, PDGFRB, CDK18, PAK2, PAK3, PI4KB

Column: SC-015-D4SC05459H-s001.pdf-38-DiscoveRx_Gene_Symbol
Genes (33): PKN1, PLK4, ROCK1, PRKX, PRKCQ, RIOK1, SIK3, RIPK4, PRKCH, RIPK1, PRKG1, PRKD2, PRKD1, PTK2B, PRKCE, ROCK2, PKN2, PRKD3, RAF1, PRKCI, PLK3, PLK2, PRKG2, RIOK3, RIPK2, RIOK2, PRKCD, EIF2AK2, PKMYT1, PLK1, DSTYK, ROS1, RET

Column: SC-015-D4SC05459H-s001.pdf-39-DiscoveRx_Gene_Symbol
Genes (31): STK33, TAOK1, SLK, TGFBR1, TLK1, TAOK2, STK39, SRPK2, TEC, SBK1, STK35, RPS6KB1, STK16, TEK, SRPK3, SIK2, TESK1, SRC, SNRK, SRPK1, SRMS, SGK2, TBK1, STK36, TGFBR2, SGK3, SGK1, TIE1, SYK, NUAK2, TAOK3

Column: SC-015-D4SC05459H-s001.pdf-40-DiscoveRx_Gene_Symbol
Genes (33): ZAP70, TSSK3, PIK3C3, TYRO3, STK25, WEE1, WEE2, ULK3, STK32B, NTRK2, MAP3K20, WNK3, WNK2, STK32C, WNK4, WNK1, NTRK1, TNIK, MAP3K19, TNNI3K, TLK2, TRPM6, ULK1, NTRK3, TSSK1B, TNK1, TNK2, KDR, VRK2, STK32A, ULK2, TXK, TTK
